Paper: PMC10876839
Gene lists read by software from the paper's tables and supplementary files (Rummagene). Names were converted to human gene symbols, whatever the organism studied; row order is not kept.

Column: fphar-15-1303123.nxml-TABLE_1-Primary_antibody
Genes (5): BCL2 GAPDH DLG4 BDNF BAX
